Paper: PMC4041454 (part 2 of 4)
Gene lists read by software from the paper's tables and supplementary files (Rummagene). Names were converted to human gene symbols, whatever the organism studied; row order is not kept.

Column: supp_gku281_nar-03481-x-2013-File007.xlsx-SupplementaryTable1-Unnamed_13
Caption: SUPPLEMENTARY DATA
Genes (84): ACIN1, ACTB, ACTN4, ALDH18A1, AP1G1, AP2A2, AR, ATP1A1, BAG2, BCLAF1, CALR, CCT4, CFL1, CLTC, COPA, CPSF3, CPSF6, CSE1L, CTNNB1, CTPS1, CTTN, CUL4A, CYC1, DCXR, DDX17, DDX39A, DDX3Y, DSP, DSTN, FLNA, FLNB, FUBP3, GSTM3, GTF3C2, HK1, HNRNPD, HNRNPDL, HNRNPM, HSD17B4, HSPA1A, IMPDH2, IQGAP1, JUP, LMAN1, MATR3, MYBBP1A, MYO18A, NFKB2, NONO, PLS3, PPIA, PRDX3, RACK1, RBBP5, RBM25, RBM4, RCC1, RNH1, RPL3, RPL30, RPL32, RPL4, RPL9, RPSA, RUVBL1, SLC25A4, SNRNP200, SNRPC, SNRPD2, SNRPD3, SPTBN2, SRRM2, SSB, STUB1, SUGP2, TNPO1, TOP2B, U2AF1, U2AF2, USP9X, VDAC2, VDAC3, VPS35, WAC

Column: supp_gku281_nar-03481-x-2013-File007.xlsx-SupplementaryTable1-Unnamed_14
Caption: SUPPLEMENTARY DATA
Genes (32): AR, CALR, CCNH, CDK9, CTNNB1, DAP3, DNAJA2, FLNA, FOXA1, GTF2F1, GTF2H1, GTF2H4, HDAC1, HMGB1, HMGB2, HSPA1A, IDE, KAT5, MYBBP1A, NONO, PA2G4, PRPF6, RACK1, RAN, RB1, RELA, SART3, SIN3A, SPDEF, TRAM1, TSG101, UXT

Column: supp_gku281_nar-03481-x-2013-File007.xlsx-SupplementaryTable5-Unnamed_1
Caption: SUPPLEMENTARY DATA
Genes (518): AADAT, AARS1, ABCA4, ABCB7, ABRAXAS1, ACAD11, ACAP2, ACAP3, ACD, ACOT8, ACTR6, ADNP, ADPRHL1, AFTPH, ALAS2, ALDOC, ALKBH8, AMPD2, ANKIB1, ANKRD11, ANTXR1, APOF, ARHGEF2, ARL16, ARL6IP4, ARMC5, ARRDC3, ARSD, ATF4, ATM, ATP2C1, ATP6V1D, B3GALT4, BAZ2B, BBLN, BFAR, BIRC6, BIVM, BLZF1, BRCA2, C12orf57, C12orf60, C19orf12, C1D, C1orf52, C1orf56, C3orf18, C9orf78, C9orf85, CAPRIN1, CARS1, CCDC14, CCDC25, CCDC85A, CCDC93, CCNB1IP1, CCNDBP1, CCNH, CCNY, CEP57, CFAP77, CIAO1, CILK1, CIZ1, CLASP1, CLTC, CMTM6, CNBP, CNOT1, CNOT8, CNPY3, COG3, COMMD4, COMMD5, COMMD6, COMT, COPG2, COPS8, CPEB3, CPS1, CPSF4, CPSF6, CRNKL1, CRYM, CSNK2A2, CST3, CTTNBP2NL, CUL7, CXADR, CYFIP1, DCAF16, DCBLD2, DCLRE1C, DDIT3, DDX20, DELE1, DENND1A, DENND4C, DHFR2, DHPS, DHTKD1, DNAI4, DNAJA2, DNAJC2, DNM1L, DNMT3A, DOCK3, DPP10, DPP8, DPY19L4, DUSP19, DUT, DYNLRB2, DZIP3, E2F5, EFCAB7, EHMT1, EIF1, EIF2AK1, ELAVL1, ELOVL5, EP400, EPS15, ETF1, ETFRF1, EXOC1, EXTL2, FAAP20, FAM156A, FAM174B, FAM50B, FBXL16, FBXL3, FBXW8, FHL3, FICD, FKBP3, FPGS, FRAT1, FYRD1, FZR1, G6PD, GABARAPL2, GABRB3, GAK, GALK2, GAPVD1, GARRE1, GGA1, GLIPR1L2, GLT8D1, GMPR2, GNA12, GNAI2, GNAL, GON7, GREB1, GRK4, GSTO1, GSTO2, GTF2A1, H3-3B, HAUS6, HDDC2, HEATR5B, HEBP2, HIPK2, HMGN4, HNRNPU, HPF1, HPS5, HSCB, HSPA5, HSPBAP1, HYAL2, HYDIN, ICA1, IER5L, IFT20, IFT81, IGBP1, INTS7, IPPK, ITGB1, ITGB1BP1, ITM2C, ITPKB, IZUMO1, KCNH6, KCTD14, KCTD2, KDM4D, KIAA0319L, KIF27, KIF3B, KLHL18, KLHL20, KRAS, KRCC1, KRR1, LANCL1, LARS1, LATS1, LDB3, LEAP2, LEPROTL1, LETMD1, LONP2, LRATD2, LRP10, LRRC1, LRRFIP1, LRRFIP2, LSM3, LZTFL1, MAD1L1, MAGED1, MAGED2, MAGI1, MANSC1, MAP2K3, MAP2K5, MAP4K3, MAP7, MAPDA, MAT2B, MATN2, MBD2, MBD5, MBNL1, MBTD1, MEFV, MEIG1, METTL5, MFSD11, MIA3, MINPP1, MMADHC, MRPL3, MRPL35, MRTFB, MST1, MTPN, MTRF1L, MXI1, MYADM, MYL12A, MYO1C, NASP, NAV2, NBN, NBPF10, NDFIP2, NDRG4, NECTIN2, NEK11, NFIC, NFX1, NFXL1, NIPBL, NLK, NME7, NTAN1, NUB1, NUDT12, NUDT15, NUFIP1, NUMA1, OCIAD1, ODAD4, OGFOD1, OLFM1, OPA1, OSBPL8, OSGEPL1, PAFAH2, PAPSS1, PARP11, PARP3, PCCA, PCF11, PCK2, PCM1, PCTP, PDCD6IP, PDE11A, PDE4D, PDPK1, PEMT, PEX7, PHF20L1, PHKB, PIGH, PIGV, PJA2, PKIG, PLD4, PLPBP, POFUT2, POGZ, POLH, POLL, POLM, POLR1D, POMP, POU2F1, PPM1B, PPP1R1B, PRIMPOL, PRKACB, PRPF6, PSEN1, PTGFRN, PTGR2, PTGR3, PTPN6, PURB, PUS3, QNG1, RAB20, RAB24, RAB27A, RAD1, RALA, RALGAPA1, RBM12, RBM3, RBM34, RCHY1, RER1, RFNG, RFX3, RHOA, RINL, RLIG1, RMND1, RMP64, RNF208, RNF214, RNF216, RNF6, RNFT2, RO60, ROPN1, RPGR, RPL15, RPL9, RPLP1, RPS6KA2, RPS6KA3, RSL24D1, RUBCN, SAXO2, SCAMP1, SDHAF1, SDHAF3, SDHD, SEC16A, SEC24A, SEL1L, SEMA4A, SESN1, SETX, SF1, SF3A1, SH2B1, SH2B3, SLC25A20, SLC25A3, SLC35A1, SLC35D2, SLC35E1, SLC37A3, SLC38A10, SLC44A1, SLC4A1AP, SLC9A8, SLU7, SMARCC2, SMARCD3, SMCHD1, SMPD1, SOCS5, SON, SPAG8, SPG11, SPPL2A, SRBD1, SS18, SSR2, ST7, STAMBP, STAMBPL1, STARD13, STAU2, STX12, STX16, STX18, SUMO1, SYF2, SYNJ2BP, TADA3, TAF1A, TAF1B, TAF1D, TARS1, TBC1D5, TCEA1, TCF12, TDP1, TECPR2, TERF1, TFG, TFIP11, TGOLN2, THAP12, THAP5, THOC5, THUMPD3, TIAL1, TIPRL, TJP3, TKFC, TLCD5, TLE2, TLE5, TMED7, TMEM130, TMEM181, TMEM44, TMEM87A, TMF1, TNRC6B, TOMM20, TPM1, TRAK1, TRAPPC6B, TRIB3, TRIM16, TRIM33, TRIM39, TRIM4, TRIM41, TRIM44, TRIM67, TSC1, TSNAX, TTC14, TTC34, TUSC3, TWF1, TXN2, TXNL1, UBA5, UBE4A, UBL4A, UBTF, UGP2, UNC45A, UNKL, UPF2, UQCC1, USF3, USP1, USP11, USP22, USP32, USP36, USP49, VPS41, VTI1A, WARS1, WBP2, WDR33, WDR5B, XPNPEP3, XPO5, XRCC2, YTHDC1, YWHAZ, ZBTB35, ZCRB1, ZDHHC21, ZDHHC4, ZFAT, ZFC3H1, ZFP91, ZKSCAN1, ZMAT3, ZMYM6, ZNF184, ZNF205, ZNF251, ZNF318, ZNF394, ZNF430, ZNF443, ZNF493, ZNF506, ZNF512, ZNF517, ZNF519, ZNF549, ZNF558, ZNF573, ZNF586, ZNF616, ZNF629, ZNF654, ZNF677, ZNF682, ZNF791, ZNF792, ZNF81, ZNF836, ZNF84, ZNF91, ZSCAN21

Column: supp_gku281_nar-03481-x-2013-File007.xlsx-SupplementaryTable5-Unnamed_2
Caption: SUPPLEMENTARY DATA
Genes (483): AAK1, ABCD4, ACAP2, ACBD5, ACHE, ACTR2, ACTR6, ACTR8, ADAD2, ADAM10, ADIPOR1, ADSL, AFTPH, AGPAT1, AKAP13, AKTIP, ALAD, ANG, ANK3, ANKIB1, ANKRA2, ANTXR1, AP1G2, APLP2, APOM, AQR, ARFGEF1, ARFIP1, ARHGAP30, ARID4A, ARL6IP4, ARRB1, ARSD, ASAH2B, ASB1, ASB6, ATAD1, ATF4, ATG12, ATP11B, ATP6V1D, ATP9A, BACE1, BANF1, BBLN, BFAR, BIVM, BNIP2, BORCS7, BTD, BTF3, BTG1, BZW1, C10orf88, C15orf40, C19orf12, C19orf25, C19orf47, C1GALT1C1, C20orf144, C9orf85, CACNB3, CAP1, CASP3, CCDC14, CCDC25, CCDC93, CCNDBP1, CCNH, CCNY, CD79A, CD8A, CDC42EP3, CDC50A, CDK7, CEP170, CEP290, CEP63, CHMP5, CHRNB1, CILK1, CLDN7, CLDND1, CLTB, CMTM6, CNBP, CNOT6L, CNOT8, COMT, COPS8, CPNE9, CPS1, CPT1B, CREB3L3, CSAD, CSNK1E, CSNK1G3, CSNK2B, CST3, CTR9, CUL4A, CUTA, CYFIP1, DCDC1, DCP1B, DCUN1D2, DELE1, DENND4C, DEPDC4, DERL1, DGUOK, DHFR2, DHRS11, DHRS7B, DHX57, DIS3, DNAJB14, DNASE1L1, DNTTIP2, DPP10, DPP8, DUSP12, DUSP19, DUT, E2F5, EAF1, EBAG9, EEF1A2, EEF1B2, EFCAB7, EIF3M, EIF4E, EIF4EBP1, ELMOD2, ELOC, ELOVL5, ENO3, EPB41L1, EPDR1, EPS15, ESYT1, ETF1, EXOC2, EXOC3, EYA3, FAAP20, FAM50B, FBXL17, FBXO11, FBXO22, FCF1, FEV, FNBP1L, FRAT1, FUBP3, FUZ, G3BP2, GABRB3, GAR1, GBA2, GCC1, GCLM, GCOM1, GGCT, GHDC, GMPR2, GNA12, GNAI3, GNAL, GNPDA2, GOLIM4, GOSR1, GPR155, GPX1, GRB2, GSTO1, H3C12, HACL1, HDAC9, HDDC2, HDHD2, HEPACAM2, HIPK1, HNRNPA1L2, HPS5, HSCB, HYDIN, ICA1, IFI35, IFRD1, IK, IL12RB1, IMPA1, IRF6, IRF7, ITGA3, ITGB1, JHY, JRKL, KALRN, KBTBD2, KIAA0319L, KIF27, KIF5A, KLF2, KLHL28, KRABD2, KRCC1, KRIT1, KSR2, LANCL1, LARS1, LBP, LEPROT, LETMD1, LIMK2, LNX2, LRATD2, LRRC1, LUC7L, MAD2L1BP, MAGED2, MAGEF1, MANSC1, MAP2K5, MAT2B, MEA1, MED7, MEN1, METTL5, MFAP3, MGAT2, MIGA1, MINDY3, MINPP1, MLN, MOGS, MOSPD2, MOSPD3, MPZL3, MRPL3, MRPS10, MRPS21, MSL3, MTMR9, MTRF1L, MTX2, MXI1, MYL12A, MYL6B, MYT1L, NARS1, NAT14, NAV2, NCBP2, NDUFAF2, NDUFC1, NF2, NFATC2IP, NGRN, NHP2, NKIRAS1, NME2, NME7, NOL7, NR2F2, NSD3, NUBP1, OCLN, OLFM1, OPCML, OSBPL11, OSBPL7, P4HA2, PAK2, PAPSS1, PAQR5, PARP11, PARP4, PATZ1, PCBP2, PCM1, PCSK6, PDCD2, PHAX, PHC1, PHF20L1, PIGH, PIGM, PJA2, PKD1L2, PKLR, PKN1, PLA2G6, PLPBP, POLH, POLR3A, POLR3C, POLR3D, PPIL2, PPME1, PPP2CB, PPP3R1, PREPL, PRKAB1, PRKACB, PRSS16, PRSS27, PSEN1, PSRC1, PTK6, PTPN12, PTPN6, PUS3, RAB25, RAB27A, RAB41, RABGAP1L, RAD1, RAD23A, RAD50, RARS1, RASA1, RAX2, RBM12, RD3, RFX3, RGS5, RING1, RLIG1, RNASE4, RNF135, RNF14, RNF144B, RNF216, RNMT, RO60, ROMO1, RPL13, RPL14, RPL23, RPL26L1, RPL36, RPL9, RPP14, RPS18, RPS27, RPS3A, RPSA, RSPH3, RTL8C, RTN4, RUNDC1, SDCBP2, SDHAF1, SENP2, SERINC3, SERPINB8, SH2B3, SHARPIN, SHOC2, SIRT3, SLC25A46, SLC34A1, SLC35B2, SLC35D2, SLC35H1, SLC38A10, SLC38A9, SLC39A4, SMC6, SNRNP200, SNRPN, SNX3, SPAG1, SPAG8, SPTBN4, SPTY2D1, SRP19, STAMBPL1, STK32A, STN1, STX16, SUGCT, TADA3, TAF7, TAF9, TARS1, TATDN1, TAX1BP1, TBC1D9B, TBPL1, TES, TFAP2A, THAP1, THAP10, THAP2, THOC5, TIAL1, TIPRL, TIRAP, TLE5, TLN1, TMED7, TMED8, TMEM127, TMEM216, TMEM267, TMEM33, TMEM44, TNFRSF6B, TOR1AIP1, TRAPPC6B, TRIB3, TRIM16, TRIM27, TRIM3, TRIM39, TRIM41, TRIM44, TSTD1, TTC17, TTF1, TYW2, UBA5, UBA6, UBLCP1, UBP1, UNC45A, URB1, USE1, USF1, USP11, USP22, USP38, VAC14, VPS13B, VPS16, VPS4B, WARS1, WDR45, WDR87, WTAP, YIPF5, YWHAB, YWHAZ, ZC3H10, ZCCHC9, ZDBF2, ZFAT, ZFP41, ZFPL1, ZMAT3, ZNF160, ZNF214, ZNF256, ZNF267, ZNF3, ZNF320, ZNF391, ZNF415, ZNF451, ZNF471, ZNF503, ZNF512, ZNF544, ZNF548, ZNF552, ZNF558, ZNF570, ZNF580, ZNF582, ZNF585A, ZNF616, ZNF622, ZNF641, ZNF658, ZNF773, ZNF846, ZNF91, ZSCAN16, ZSWIM3, ZZZ3

Column: supp_gku281_nar-03481-x-2013-File007.xlsx-SupplementaryTable5-Unnamed_3
Caption: SUPPLEMENTARY DATA
Genes (129): ACAP2, ACTR6, AFTPH, ANKIB1, ANTXR1, ARL6IP4, ARSD, ATF4, ATP6V1D, BBLN, BFAR, BIVM, C19orf12, C9orf85, CCDC14, CCDC25, CCDC93, CCNDBP1, CCNH, CCNY, CILK1, CMTM6, CNBP, CNOT8, COMT, COPS8, CPS1, CST3, CYFIP1, DELE1, DENND4C, DHFR2, DPP10, DPP8, DUSP19, DUT, E2F5, EFCAB7, ELOVL5, EPS15, ETF1, FAAP20, FAM50B, FRAT1, GABRB3, GMPR2, GNA12, GNAL, GSTO1, HDDC2, HPS5, HSCB, HYDIN, ICA1, ITGB1, KIAA0319L, KIF27, KRCC1, LANCL1, LARS1, LETMD1, LRATD2, LRRC1, MAGED2, MANSC1, MAP2K5, MAT2B, METTL5, MINPP1, MRPL3, MTRF1L, MXI1, MYL12A, NAV2, NME7, OLFM1, PAPSS1, PARP11, PCM1, PHF20L1, PIGH, PJA2, PLPBP, POLH, PRKACB, PSEN1, PTPN6, PUS3, RAB27A, RAD1, RBM12, RFX3, RLIG1, RNF216, RO60, RPL9, SDHAF1, SH2B3, SLC35D2, SLC38A10, SPAG8, STAMBPL1, STX16, TADA3, TARS1, THOC5, TIAL1, TIPRL, TLE5, TMED7, TMEM44, TRAPPC6B, TRIB3, TRIM16, TRIM39, TRIM41, TRIM44, UBA5, UNC45A, USP11, USP22, WARS1, YWHAZ, ZFAT, ZMAT3, ZNF512, ZNF558, ZNF616, ZNF91

Column: supp_gku281_nar-03481-x-2013-File007.xlsx-SupplementaryTable5-Unnamed_4
Caption: SUPPLEMENTARY DATA
Genes (1624): AADAT, AAGAB, AAK1, AATF, ABCC11, ABCD4, ABHD17B, ABI1, ABITRAM, ABL1, ABRAXAS2, ACOX1, ACOX3, ACSBG1, ACSL1, ACSM3, ACSS1, ACTG2, ACTL10, ACTR3, ADA2, ADAD2, ADAM10, ADAM17, ADAT2, ADCY3, ADGRA2, ADNP, ADO, ADPRM, ADSL, AFF1, AFF4, AFG2A, AFG2B, AFMID, AFTPH, AGBL3, AGGF1, AGK, AHCYL2, AHRR, AIDA, AIMP2, AKAP10, AKAP13, ALAS2, ALG11, ALG14, ALG8, ALKBH2, ALKBH3, ALKBH8, ALPK3, ANAPC5, ANGPTL6, ANK3, ANKHD1, ANKIB1, ANKRA2, ANKRD11, ANKRD13B, ANKRD13C, ANKRD16, ANKRD17, ANKRD31, ANKRD44, ANKRD52, ANO4, ANPEP, ANXA4, AOPEP, AP1AR, AP1B1, AP1G1, AP1G2, AP2B1, AP2M1, AP3B1, AP3S1, AP3S2, APBB2, APC, APEX2, APOA5, APPL2, ARB2A, ARFIP1, ARHGAP1, ARHGAP26, ARHGAP32, ARHGAP35, ARHGAP40, ARHGAP6, ARHGEF18, ARHGEF37, ARID1A, ARID2, ARID3B, ARID4A, ARID4B, ARK2N, ARL13B, ARL2BP, ARMC3, ARPC4, ARPC4-TTLL3, ARPIN-AP3S2, ARRB1, ARRDC1, ASAH1, ASXL2, ATE1, ATF4, ATF6, ATG12, ATG16L1, ATG5, ATG7, ATOSA, ATP11B, ATP2B2, ATP2C1, ATP2C2, ATP5F1C, ATP5MC1, ATP5MG, ATP6V0A2, ATP6V0D1, ATP6V1A, ATP6V1D, ATP6V1E1, ATP7B, ATP8A2, ATP9A, ATPSCKMT, ATXN10, ATXN2, AUTS2, B3GNT6, B9D1, BAG5, BAIAP2, BANP, BBS4, BCAR3, BCAS3, BCAT2, BCKDK, BCL10, BCL2L1, BCL2L13, BCL9, BCOR, BFAR, BIRC2, BIRC3, BIRC6, BKGD, BLNK, BLOC1S4, BLOC1S5, BNC1, BNC2, BNIP2, BORCS5, BPNT2, BRD2, BRD8, BRF2, BSPRY, BTAF1, BTBD1, BTD, BTRC, BUB3, C15orf40, C19orf12, C1QTNF3, C1orf105, C20orf144, C20orf96, C2CD3, C2orf68, C2orf76, C6orf52, C6orf62, C8orf44-SGK3, C9orf72, C9orf85, CA14, CAAP1, CAB39L, CABLES1, CACNA2D4, CAGE1, CALU, CAMK1, CAMLG, CAMTA1, CANT1, CANX, CAPG, CAPZA1, CAPZB, CARD8, CASS4, CATSPERG, CBFA2T2, CBLB, CBLL1, CBX1, CCDC106, CCDC116, CCDC138, CCDC15, CCDC186, CCDC190, CCDC25, CCDC40, CCDC57, CCDC77, CCDC85A, CCDC85C, CCM2, CCN5, CCNK, CCNL1, CCNY, CCSER2, CD164, CD3G, CDC123, CDC23, CDC37, CDC37L1, CDC42EP3, CDCA3, CDKN2C, CDRT4, CEMIP, CENPN, CENPO, CENPP, CEP120, CEP192, CEP295, CEP57, CEP89, CEP95, CFAP251, CFAP57, CFAP61, CFAP77, CHCHD3, CHCHD5, CHD2, CHD8, CHKA, CHMP1B, CHMP3, CHMP4B, CHURC1-FNTB, CIAO2A, CLASP1, CLCN6, CLDN12, CLEC16A, CLK3, CLMP, CLN5, CLOCK, CLPTM1L, CLPX, CLTC, CMTM4, CNBD1, CNBP, CNDP2, CNNM1, CNOT10, CNOT8, CNPY3, CNST, CNTLN, CNTNAP5, CNTROB, COA6, COA8, COG1, COG3, COG7, COL13A1, COMMD10, COP1, COPS3, COPS5, COPZ2, COQ10B, COX10, COX16, COX18, CPEB3, CPEB4, CPLANE2, CPPED1, CPSF7, CPT2, CRADD, CREBRF, CREM, CRNKL1, CRTC1, CRYAA, CRYM, CRYZ, CRYZL1, CSAD, CSGALNACT1, CSGALNACT2, CSNK1A1, CSPP1, CST3, CSTF2T, CSTF3, CTDNEP1, CTIF, CTNNAL1, CTNNBL1, CTNS, CTSO, CTTN, CTTNBP2NL, CUBN, CUL3, CUX2, CWC22, CYB5B, CYB5D2, CYB5R3, CYB5R4, CYBC1, CYSLTR1, DAB1, DARS1, DBF4, DBI, DBT, DCAF1, DCAF10, DCAF6, DCBLD2, DCDC2B, DCLRE1C, DCP1B, DCST2, DCUN1D5, DDX18, DDX19A, DDX19B, DDX23, DDX25, DDX42, DDX46, DEAF1, DENND1A, DEPDC5, DERL1, DESI2, DEXI, DFFA, DGKA, DGLUCY, DHFR, DHODH, DHX36, DIAPH1, DIAPH3, DIDO1, DIS3L2, DISP1, DLG1, DLG2, DLG5, DLGAP5, DNAAF1, DNAAF2, DNAH7, DNAI4, DNAI7, DNAJA2, DNAJA3, DNAJB6, DNAJB7, DNAL1, DNALI1, DND1, DNM1, DNM1L, DNM2, DOCK3, DOCK4, DOCK5, DOK4, DPH6, DPM3, DPP10, DPP8, DPYSL2, DRC3, DRG2, DVL2, DVL3, DYNC1I1, DYNC1I2, DYRK1A, DZANK1, E2F1, E2F5, EAPP, ECD, ECE1, EDC3, EDRF1, EEF1E1, EEF2K, EEFSEC, EFCAB12, EFCAB14, EFCAB6, EFCAB7, EFNA1, EGR2, EHD4, EHMT1, EIF2A, EIF2AK1, EIF2S1, EIF3H, EIF3I, EIF4E, EIF5A2, ELF2, ELK4, ELL, ELMO1, ELMO2, ELMOD2, ELOA, ELOC, ELOF1, ELOVL5, ELP1, ELP3, ELP5, EMILIN2, EML1, EML3, ENOX2, ENPP3, EPB41L4B, EPN1, EPS15, EPS8L2, ERBIN, ERCC6, ERCC6L2, ERI1, ERMAP, ERP44, ESCO1, ESRP2, ETF1, ETFBKMT, ETV5, EXOC2, EXOC4, EXOSC3, EXT1, EXT2, EXTL2, EYA3, EZR, FAAP100, FADS1, FAF1, FAM120A, FAM120C, FAM162A, FAM169A, FAM174A, FAM174B, FAM222B, FAM227B, FAM76B, FAN1, FANCC, FANCM, FASN, FAXDC2, FBH1, FBRSL1, FBXL13, FBXL14, FBXL17, FBXL18, FBXL19, FBXL3, FBXO28, FBXO38, FBXO8, FBXW11, FBXW2, FBXW8, FCN3, FEN1, FES, FHIT, FIBCD1, FIRRM, FIZ1, FKBP1A, FKBP3, FKBP4, FKBP5, FKBP7, FLT1, FMC1-LUC7L2, FMNL2, FNBP1, FNBP1L, FNDC3B, FNDC7, FOXA1, FOXJ3, FOXP1, FPGS, FRAS1, FRAT1, FRG1, FRMD6, FRMPD1, FRRS1, FRS2, FRS3, FRYL, FSIP1, FSTL4, FTSJ3, FYRD1, G6PD, GABARAP, GABBR2, GABPB1, GABRB3, GALK2, GANC, GARIN1B, GARRE1, GBA2, GCOM1, GDAP2, GDE1, GDI2, GEMIN5, GEN1, GFM1, GGCT, GGN, GGPS1, GID4, GID8, GINS2, GJC3, GNA12, GNAI3, GNAL, GNB1L, GNB3, GNG12, GNG7, GNPAT, GNRH2, GOLPH3, GP6, GPAT4, GPATCH2L, GPBP1L1, GPD2, GPR107, GPR155, GPR61, GPT2, GRAMD2B, GREB1, GRK5, GRK7, GSK3B, GSPT1, GSTK1, GSTO1, GSTO2, GTF2E1, GTF2H3, GTF3C1, GTF3C6, GTPBP10, GTPBP2, H3-3B, HACL1, HARBI1, HARS1, HARS2, HCK, HDAC3, HDAC4, HDAC9, HDDC2, HDLBP, HEATR5B, HEATR6, HEBP2, HECTD1, HEMGN, HEPACAM2, HERC4, HERPUD2, HEXD, HINT1, HINT2, HIPK2, HLCS, HMGCL, HMGXB3, HMX2, HNRNPA1L2, HNRNPLL, HNRNPU, HOMER1, HOMER2, HRH3, HSPA4, HSPA9, HSPBAP1, HUS1, HYDIN, HYLS1, ICA1, ICE2, IFI35, IFNGR1, IFT140, IFT43, IFT56, IFTAP, IGBP1, IGF1R, IKBKG, IKZF3, IL40, ILRUN, IMPACT, INCENP, INIP, INO80C, INSIG2, INTS14, INTS7, INTS9, INVS, IQCH, IQCK, IQGAP1, IQGAP3, IQSEC1, IREB2, IRF6, ISX, ITCH, ITFG1, ITGA8, ITGB1, ITGB3BP, ITIH1, ITPR1, JUN, KALRN, KANSL1, KAT2B, KAT6A, KAT6B, KAT8, KATNIP, KAZN, KBTBD2, KCNAB3, KCNH6, KCNH8, KCNJ10, KCNJ15, KCNMA1, KCTD1, KCTD14, KCTD16, KCTD20, KHDRBS3, KIAA0319L, KIAA0586, KIAA0825, KIAA1217, KIAA1328, KIF20A, KIF23, KIF24, KIF27, KIF5C, KIF6, KIRREL3, KLHDC4, KLHL20, KLHL29, KLHL7, KLK4, KMT2D, KMT5A, KMT5B, KNSTRN, KPNA1, KPNB1, KRT10, KRT8, KRTAP22-2, KSR2, KYAT1, LAMTOR5, LANCL2, LARP4B, LARS2, LBP, LDB3, LEAP2, LEF1, LEPR, LIN7C, LMCD1, LMNB1, LMO7, LMTK2, LONP2, LPP, LRCH3, LRFN2, LRIG1, LRRC1, LRRC28, LRRC49, LRRC8A, LRRCC1, LRRFIP1, LRRFIP2, LTN1, LUC7L2, LUC7L3, LXN, LYRM7, LYSMD1, MAB21L3, MAD1L1, MAD2L1BP, MAGI1, MAGI2, MALSU1, MAML2, MAP2K1, MAP2K5, MAP2K6, MAP3K5, MAP3K6, MAP3K7, MAP3K7CL, MAP7, MAP9, MAPK7, MAPKAP1, MARCHF5, MARK3, MBD2, MBNL1, MBTPS2, MCEE, MCL1, MCM8, MCPH1, MED13L, MED21, MED23, MEF2A, MEGF6, MEIS1, MERTK, METTL9, MFAP1, MFAP4, MFF, MFN1, MGAT2, MGME1, MGMT, MGRN1, MGST2, MIA3, MICOS10, MIGA1, MINDY4, MIPEP, MKLN1, MKRN2, MLH1, MLN, MLPH, MMAA, MMP20, MOB1B, MORN1, MORN3, MOSMO, MOV10L1, MPC2, MPHOSPH10, MPRIP, MPZL2, MPZL3, MRFAP1L1, MRPL1, MRPL22, MRPL28, MRPL33, MRPL39, MRPL48, MRPL50, MRPS18A, MRPS26, MRPS33, MRTFB, MSH3, MSMP, MTA2, MTARC1, MTARC2, MTBP, MTCL2, MTERF4, MTFP1, MTG2, MTHFD1, MTHFR, MTHFS, MTM1, MTMR1, MTMR2, MTMR9, MTNAP1, MTOR, MTPN, MTX3, MYBL1, MYBPC1, MYL12A, MYL12B, MYO16, MYO9B, MYRIP, NAA20, NAA50, NAPA, NARS1, NASP, NAV2, NBEAL1, NBL1, NBN, NCEH1, NCOA2, NCOA3, NCOR1, NCOR2, NCR3LG1, NDFIP2, NDRG1, NDUFAF2, NDUFC2, NDUFC2-KCTD14, NECAB3, NEDD4L, NEK10, NEK11, NEK6, NEK8, NEK9, NEU3, NFATC2, NFATC3, NFE2L1, NFIC, NFIX, NFKBIA, NFX1, NFXL1, NHERF1, NHERF2, NIPSNAP1, NLK, NLRP2, NME7, NOA1, NOL10, NOM1, NOSTRIN, NPAS2, NPLOC4, NPR2, NR2F2, NRDC, NRP2, NSD3, NSMCE2, NSMCE4A, NSUN2, NTAQ1, NTHL1, NUDT12, NUDT13, NUDT21, NUFIP1, NUP37, NUP50, NUP58, NVL, OCLN, ODC1, ODR4, OFD1, OGDH, OGFOD1, OGG1, OMA1, OPCML, OPHN1, ORAI2, ORC1, ORC5, OSBP, OSBPL10, OSBPL2, OSBPL8, OSTC, OTUD7B, OTULIN, PACRG, PACSIN2, PAFAH1B2, PAK1IP1, PAK2, PALM2AKAP2, PALS1, PANX3, PAPSS1, PARD6B, PARK7, PARN, PARP11, PARP16, PARP4, PASK, PAXBP1, PC, PCBP2, PCCA, PCDHGA1, PCLAF, PCLO, PCNA, PCTP, PDE11A, PDE12, PDE4D, PDE9A, PDIA5, PDSS1, PDZRN3, PEBP4, PEDS1, PEMT, PER1, PER2, PEX14, PEX2, PEX6, PFKFB1, PGAP6, PGBD3, PGM3, PHACTR4, PHAX, PHF12, PHF2, PHF20, PHF23, PHKA1, PHTF2, PIGH, PIGM, PIGT, PIGV, PIGZ, PIK3AP1, PIK3R4, PIN4, PIP5K1A, PIP5K1B, PITPNA, PITPNB, PKD1L1, PKD1L2, PKD2, PKN1, PKP2, PLA2G15, PLA2G4E, PLCB4, PLCD1, PLEKHA6, PLEKHM3, PLGRKT, PLPP6, PML, PMS1, PMS2, PNKD, PNPLA4, PNPLA8, PNPO, POGZ, POLDIP3, POLE2, POLH, POLI, POLR1B, POLR2B, POLR2K, POLR3A, POT1, POU2F1, PPFIBP1, PPFIBP2, PPHLN1, PPIL2, PPIL6, PPP1R12A, PPP1R12B, PPP1R15B, PPP2CB, PPP2R5C, PPP2R5E, PRCP, PRDM16, PRDM4, PREX2, PRIM2, PRKAR1A, PRKCD, PRKG1, PRKN, PRKRIP1, PRLR, PRMT3, PRORP, PRP4K, PRPF19, PRPF38B, PRR14L, PRR15L, PRSS12, PSEN1, PSMB4, PSMB7, PSMC1, PSMC5, PSMD12, PSMD14, PSMD8, PTCH1, PTCRA, PTGES2, PTGR2, PTGR3, PTK2B, PTPN1, PTPN12, PTPN3, PTPRA, PTPRJ, PTRHD1, PUS3, PUS7, PWP1, PXN, PXT1, PYM1, PYURF, QNG1, QRFP, QSOX1, RAB11B, RAB11FIP1, RAB12, RAB20, RAB27A, RAB30, RAB40B, RAB5IF, RABGAP1, RABGAP1L, RABL3, RACK1, RAD21, RAD52, RAD54L2, RALA, RALGAPA2, RALGAPB, RALGPS1, RALY, RAMAC, RANBP10, RAPGEF6, RARRES1, RASGRF2, RASSF3, RASSF4, RB1, RBFOX3, RBIS, RBKS, RBM15, RBM20, RBM25, RBM33, RBM45, RD3, RECQL5, RER1, RERE, RETREG1, RFC1, RFC3, RFESD, RFFL, RFX3, RGL1, RGP1, RHPN2, RIC8B, RIMS2, RIOK1, RIOK3, RND1, RNF14, RNF144B, RNF170, RNF181, RNF20, RNF216, RNF4, RNF6, RNGTT, RO60, ROM1, RORA, RPA3, RPGR, RPL27, RPL36AL, RPL38, RPLP1, RPRD1A, RPRD1B, RPS12, RPS19BP1, RPS27L, RPS4X, RPS6, RPS6KA2, RPS6KC1, RPUSD4, RRM2B, RRP12, RRP15, RSPH4A, RSPH9, RSU1, RTL10, RTN4, RUNDC1, RUVBL1, RWDD2A, RWDD4, SAAL1, SAMTOR, SAR1A, SAXO2, SCAP, SCARB2, SCGB3A1, SCNM1, SCO1, SCOC, SCYL3, SDAD1, SDCBP2, SDHAF2, SDR42E1, SEC14L1, SEC14L2, SEC23IP, SEC24A, SEC61A1, SECISBP2, SEL1L, SENP1, SENP7, SERF2, SERINC4, SERINC5, SERP1, SERPINH1, SESN1, SETD3, SETD5, SETDB2, SETX, SEZ6, SF3B1, SFXN2, SGMS1, SGMS2, SGSM2, SH3BP4, SH3PXD2A, SH3RF3, SH3TC1, SHLD1, SHOC2, SHPK, SHQ1, SIL1, SIPA1L1, SIPA1L3, SIRAL1, SKI, SLA2, SLAIN2, SLC10A1, SLC13A4, SLC25A20, SLC25A25, SLC25A38, SLC26A5, SLC2A3, SLC2A7, SLC2A9, SLC30A7, SLC35A3, SLC35F5, SLC35F6, SLC38A10, SLC38A9, SLC39A5, SLC39A6, SLC45A3, SLC4A1AP, SLC50A1, SLC9A8, SLF1, SLX4IP, SMARCAD1, SMARCAL1, SMARCD2, SMCHD1, SMCR8, SMG6, SMIM14, SMOC2, SNAP23, SND1, SNED1, SNIP1, SNRNP40, SNRPB, SNRPB2, SNRPN, SNTB2, SNX1, SNX19, SNX29, SNX30, SNX5, SORBS2, SOS2, SOX13, SP2, SP3, SPAG1, SPAG8, SPATA2, SPATA6L, SPCS2, SPIDR, SPSB2, SPTLC2, SRD5A1, SREK1IP1, SRF, SRFBP1, SRSF5, SS18, SSR3, ST13, ST18, ST20-MTHFS, ST7, ST7L, STAM, STAMBP, STARD13, STAT1, STAU2, STIL, STIM1, STK3, STK4, STMP1, STN1, STOML1, STPG2, STRIP1, STX16, STX18, STXBP5, STYK1, SUFU, SUGCT, SUGT1, SULT1C3, SUN3, SUPT16H, SUPT5H, SWT1, SYBU, SYNGR2, SYNJ1, SYNJ2BP, SYNRG, TADA3, TAF1A, TAF1B, TAF1C, TAF1D, TAF3, TAOK3, TARS1, TASP1, TAX1BP1, TBC1D15, TBC1D16, TBC1D2, TBC1D22A, TBC1D5, TBC1D8, TBCE, TBCEL, TBK1, TCF12, TCTN2, TDRD1, TDRD9, TECPR1, TEN1, TENM2, TENT2, TES, TEX10, TFEB, TGFB3, TGFBRAP1, TGIF2-RAB5IF, THAP2, THG1L, THOC5, THRAP3, THTPA, TIGD6, TK1, TK2, TM2D1, TM7SF3, TM9SF3, TMA16, TMBIM1, TMED10, TMEM107, TMEM109, TMEM11, TMEM150A, TMEM178B, TMEM204, TMEM230, TMEM234, TMEM60, TMEM61, TMEM70, TMEM80, TMEM87A, TMOD4, TNFRSF10A, TNK2, TNKS, TNKS2, TNRC6B, TOGARAM1, TOM1L2, TOP3A, TOPBP1, TOR1AIP1, TPH1, TPI1, TPM1, TPRKB, TRABD, TRABD2B, TRAF1, TRAF3IP3, TRAFD1, TRAK1, TRAPPC12, TRAPPC2, TRAPPC8, TRAPPC9, TRERF1, TRIM26, TRIM33, TRIM35, TRIM44, TRIM52, TRIM8, TRIO, TRIP12, TRIP4, TRMT10B, TRMT1L, TRMT6, TRRAP, TSC2, TSEN15, TSHZ1, TSKU, TSLIG2, TSLIG3B, TTC17, TTF1, TTI1, TTN, TTYH2, TUBD1, TUBGCP6, TUSC3, TUT1, TVP23C-CDRT4, TXNL1, TYW2, U2AF2, U2SURP, UACA, UBA2, UBA3, UBE2F, UBE2H, UBE2L3, UBE2N, UBE2V2, UBE4A, UBN2, UBR3, UBR4, UGDH, UGP2, UHMK1, ULK4, UNC13C, UNG, UNK, URI1, USF3, USP22, USP24, USP3, USP30, USP32, USP34, USP36, USP39, USP49, USP5, USP8, UTP15, UTP25, UTP6, UTRN, UVRAG, VAC14, VAMP2, VAMP5, VCF1, VDR, VIRMA, VMP1, VPS13B, VPS16, VPS33B, VPS37B, VPS37C, VPS39, VPS41, VPS45, VPS50, VPS72, VPS8, VTI1A, VWA8, WASHC3, WASL, WBP1L, WDFY2, WDPCP, WDR31, WDR35, WDR37, WDR55, WDR5B, WDR7, WDR70, WDR76, WDR82, WDR93, WHRN, WNK1, WTAP, WWOX, WWP2, XPNPEP3, XPO7, XPOT, XRCC2, XRCC5, YDJC, YTHDF3, ZBTB43, ZBTB7B, ZBTB8B, ZC3H11A, ZC3H11D, ZCCHC7, ZCRB1, ZDHHC21, ZDHHC6, ZFAT, ZFC3H1, ZFYVE16, ZMAT2, ZMYND19, ZMYND8, ZNF148, ZNF18, ZNF189, ZNF19, ZNF22, ZNF23, ZNF277, ZNF302, ZNF304, ZNF331, ZNF350, ZNF362, ZNF408, ZNF410, ZNF480, ZNF516, ZNF519, ZNF524, ZNF541, ZNF547, ZNF552, ZNF579, ZNF582, ZNF587, ZNF587B, ZNF610, ZNF613, ZNF615, ZNF689, ZNF691, ZNF697, ZNF704, ZNF740, ZNF860, ZNF875, ZP1, ZPR1, ZRANB2, ZSCAN20, ZSCAN23, ZUP1, ZZEF1, ZZZ3

Column: supp_gku281_nar-03481-x-2013-File007.xlsx-SupplementaryTable5-Unnamed_5
Caption: SUPPLEMENTARY DATA
Genes (361): ACOX1, ACSS1, ADCY3, ADNP, AFG2B, AFMID, ALG14, ALKBH2, ANKHD1, ANKRD16, AP1B1, AP1G1, AP3S2, ARFIP1, ARHGAP1, ARRDC1, ASXL2, ATE1, ATF4, ATP11B, ATP6V0A2, ATP6V0D1, ATP6V1D, ATP7B, AUTS2, BAIAP2, BBS4, BCAR3, BCAT2, BCL9, BLNK, BPNT2, BSPRY, BTD, C9orf72, CAB39L, CABLES1, CALU, CAMK1, CAMLG, CAMTA1, CANT1, CANX, CAPZB, CBFA2T2, CBX1, CCDC138, CCDC25, CDC42EP3, CDRT4, CENPN, CHKA, CLDN12, CLEC16A, CLK3, CLPTM1L, CNDP2, CNPY3, COG3, COPS3, COQ10B, CPEB3, CPT2, CRADD, CREM, CRNKL1, CRYM, CRYZ, CSGALNACT2, CSNK1A1, CSTF3, CTNNBL1, CTNS, CTSO, CYB5D2, CYBC1, DBI, DENND1A, DFFA, DIAPH1, DLG2, DNAI7, DNAJB6, DNAL1, DNM1L, DNM2, DPM3, DPYSL2, DRG2, E2F1, EDC3, EFNA1, EHD4, EIF2A, EIF2S1, EIF2S3, EIF3G, EIF3I, ELF2, ELK4, ELMO2, ELMOD2, ELOC, ELOVL5, EML3, ENPP3, EPS15, ETF1, EXOC4, EXOSC3, EXTL2, EYA3, EZR, FADS1, FASN, FBXO28, FBXO38, FBXO8, FEN1, FIRRM, FKBP5, FNBP1L, FNDC3B, FOXP1, FRAS1, FRMD6, FRMPD1, FRYL, FTSJ3, FYRD1, G3BP2, GABRB3, GALE, GALT, GARRE1, GBA2, GFM1, GNG7, GOLPH3, GSTK1, GSTO2, GTF2E1, H3-3B, HDAC4, HDDC2, HEBP2, HERC4, HMGCL, ICE2, IFT56, IFTAP, IGF1R, INSIG2, INTS9, IQGAP3, ISX, ITGB1, ITPR1, KATNIP, KCNMA1, KHDRBS3, KIAA0586, KIAA1328, KIF20A, KLHL20, KMT5A, KMT5B, KPNA1, KRT8, LANCL2, LRIG1, LRRC49, LRRC8A, LRRFIP2, MAP2K1, MAP2K5, MAP2K6, MAP3K6, MAP3K7, MAP7, MBD2, MCEE, MCPH1, MERTK, MFN1, MGAT2, MGMT, MGST2, MKLN1, MKRN2, MLH1, MLPH, MMAA, MPHOSPH10, MPZL2, MRPL33, MRPS18A, MRPS26, MTHFS, MTM1, MTMR2, MTMR9, MTNAP1, MYBPC1, MYRIP, NDFIP2, NDRG1, NEDD4L, NFKBIA, NHERF1, NLK, NOSTRIN, NRDC, OCLN, ODC1, OFD1, OSBPL2, OTULIN, PAK1IP1, PAK2, PALS1, PAPSS1, PARP4, PASK, PCBP2, PCCA, PCTP, PDE12, PDE4D, PDE9A, PDIA5, PDZRN3, PEX6, PGM3, PHACTR4, PHF12, PIGH, PIGT, PIGV, PIK3AP1, PITPNA, PLCB4, PLEKHA6, PLPP6, PMS2, PNPLA8, POLR3A, PPFIBP1, PPFIBP2, PPP2CB, PRCP, PRDM4, PRIM1, PSMD8, PTPN1, PYM1, RAB27A, RAB3GAP1, RAB5IF, RALGPS1, RALY, RAMAC, RARS2, RASSF3, RBM25, RER1, RETREG1, RFX3, RGL1, RIC8B, RIOK1, RNF14, RNF144B, RNF181, RPUSD4, RTN4, SCAP, SCOC, SCYL3, SEC61A1, SEL1L, SERP1, SESN1, SETD3, SGMS2, SGSM2, SH3PXD2A, SIPA1L1, SLC25A20, SLC25A25, SLC38A9, SLC39A6, SLC45A3, SLF1, SNAP23, SND1, SNTB2, SNX5, SORBS2, SOX13, SPATA2, SPCS2, ST7, STAT1, STIL, STK3, STOML1, STYK1, SYNJ1, TAF1C, TASP1, TBC1D15, TBC1D22A, TBC1D8, TBK1, THOC5, THRAP3, TICAM2, TM7SF3, TMEM109, TMEM60, TMEM70, TNFRSF10A, TOM1L2, TOR1AIP1, TPM1, TRAFD1, TRERF1, TRIM33, TRIM8, TRRAP, TSC2, TSHZ1, TTYH2, TUT1, UBA3, UBE2H, UBE2N, UNG, UNK, USP36, USP5, UTP15, VPS37C, VPS8, WASHC3, WDFY2, WDR12, WDR55, WNK1, YTHDF3, ZBTB43, ZCCHC7, ZNF18, ZNF277, ZNF350, ZNF362, ZNF524, ZNF613, ZRANB2, ZZEF1

Column: supp_gku281_nar-03481-x-2013-File007.xlsx-SupplementaryTable5-Unnamed_6
Caption: SUPPLEMENTARY DATA
Genes (489): ACIN1, ACSS1, AJAP1, ANK3, ANKHD1, ANKRA2, ANKRD44, ANKZF1, ANO4, AP1G1, APBB3, APPL2, ARHGAP26, ARHGAP32, ARHGAP35, ARHGAP6, ARHGEF12, ARHGEF2, ARHGEF37, ARHGEF39, ARID1A, ARL14EP, ARLN, ARMC1, ARRDC1, ATAD5, ATOSA, ATP11B, ATP4A, ATP5MC2, ATP6V0A2, ATR, ATRIP, AUTS2, B3GAT3, B3GNT6, BAIAP2, BCAR3, BCAS3, BCAT2, BCL10, BCL7A, BECN1, BIRC3, BORCS5, BRD2, BTBD18, C14orf119, C1QTNF3, C22orf23, C2CD3, C2orf76, C9orf72, CA9, CAB39L, CAPZB, CASZ1, CBR4, CBX3, CCDC107, CCDC190, CCDC57, CCDC85C, CCNL1, CCNT1, CDK13, CEBPA, CEBPD, CEP120, CEP89, CFAP61, CGNL1, CHKA, CIAO2A, CIPC, CLDN12, CLHC1, CLK2, CLK3, CLPTM1L, CNOT3, CNST, COG1, COL13A1, COPG1, COPS2, COPS4, COQ7, CPLANE2, CRADD, CREB3, CSNK1A1, CTTNBP2NL, CUX2, DAB1, DAP, DARS2, DBI, DCBLD2, DENND1A, DENND4C, DESI2, DGLUCY, DGUOK, DHFR, DHX36, DHX8, DISP1, DLG2, DMTF1, DNAJB12, DNAL1, DOCK4, DVL3, EBAG9, ECE1, ECH1, EDC3, EDRF1, EEFSEC, EFCAB14, EHMT1, EIF2A, EIF2B5, EIF3H, EIF4EBP3, ELF2, EML1, EML3, ENPP3, ENTREP3, ENY2, EPB41L4B, EXT1, EXT2, FAM120C, FAM174B, FAM50B, FARP1, FASN, FBXL19, FBXO38, FBXO43, FBXO46, FDPS, FES, FGD6, FKBP5, FNDC3B, FNIP1, FOXA1, FOXJ3, FOXK1, FOXP1, FOXP4, FRMD8, FRYL, FSTL4, GALK2, GAPVD1, GATAD2A, GBA2, GFM1, GLB1L, GLIPR1, GNA12, GNG12, GOLGB1, GOLPH3, GPR75-ASB3, GREB1, GSK3B, GSTK1, GTF3C1, GTPBP10, HDAC8, HDAC9, HECTD1, HEPACAM2, HGS, HMGA2, HMGXB3, HNRNPA1L2, HNRNPA2B1, HNRNPL, HOMER2, IFRD1, IFT80, IGF1R, IMPA1, INTS12, INTS4, IQCK, IRF6, ITPR1, JRK, JUN, KAT6A, KAT6B, KATNIP, KCNMA1, KCTD14, KCTD16, KHDC4, KHDRBS3, KIAA0825, KIAA1217, KIF23, KIRREL3, KLK4, KRR1, KRTAP22-2, KYAT1, LENG1, LIN54, LIPT1, LMCD1, LPCAT3, LPP, LPXN, LRIG1, LRRC8A, LRRCC1, LRRFIP2, LXN, MAB21L3, MAD1L1, MAGI1, MAGI2, MAU2, MBNL1, MBOAT7, MDC1, MED23, MGAT1, MIA3, MICOS10, MITD1, MLH1, MORN1, MRPL1, MRPL12, MRPL13, MRPL16, MRPL30, MRPS27, MRRF, MRTFB, MSMP, MTA2, MTBP, MTERF1, MTMR4, MYBPC1, MYO16, NCEH1, NCOR2, NDE1, NDRG1, NDUFAF6, NDUFB9, NEDD4L, NEK10, NFATC2, NFIC, NFX1, NIPAL2, NOL6, NSMCE1, NSMCE2, NTAQ1, NUDCD1, NUFIP1, NUMA1, NUP107, NUP54, NVL, ODAD4, ODC1, ORC5, OSBP, OSBPL10, OTULIN, PACSIN2, PAFAH1B2, PALM2AKAP2, PARN, PARP11, PCDHGA1, PCF11, PDCL3, PDE4D, PDE9A, PDIA5, PDP1, PDZRN3, PER2, PEX14, PEX2, PFKFB1, PHACTR4, PHB2, PHF14, PIGV, PIK3C2A, PITPNB, PKD2, PKLR, PLEC, PLEKHA6, PLEKHM3, PNPLA8, PNPO, PNPT1, POLR2F, POU2F3, PPFIBP1, PPFIBP2, PPM1B, PPP1R12B, PPP1R15B, PPP4R3B, PREX1, PRKCD, PRPF19, PRR15L, PSMG3, PTGR2, PTPRJ, RAB27A, RAB30, RAB7A, RALGPS1, RAPGEF6, RARRES1, RASSF3, RASSF5, RBM18, RBM20, RBM25, RBM3, RBM33, RBM34, RD3, RER1, RETREG1, RFC2, RGP1, RHPN2, RIMOC1, RIMS2, RINL, RNFT2, ROM1, RPA2, RPA3, RPL13, RPLP1, RPRD1B, RPS13, RPS6, RRM2B, RSL24D1, RUVBL1, RXFP4, RXYLT1, SAAL1, SAT1, SCAMP3, SCARB2, SEC61A1, SEL1L, SELENOH, SENP7, SEPTIN4, SERINC5, SERP1, SETD5, SHISA5, SHOC2, SHQ1, SIL1, SIPA1L3, SIRT2, SLC13A3, SLC20A2, SLC25A10, SLC25A44, SLC2A10, SLC33A1, SLC35A4, SLC38A10, SLC38A9, SMARCD3, SMPDL3B, SNRPB2, SNX1, SOS2, SOX13, SP2, SPG7, SPIDR, SPRING1, SRA1, SRFBP1, SSBP1, ST7, ST7L, STIL, STK3, STK38L, STX3, STX5, STXBP5, SUGCT, SUGT1, SWT1, SYBU, TACO1, TAF2, TARS1, TATDN1, TBC1D8, TBCEL, TCF12, TCTN2, TEFM, TERF2, THADA, THOC5, THRAP3, THUMPD3, TIGD6, TK2, TLCD5, TLN1, TMA7, TMC4, TMC7, TMCO1, TMX2, TOM1L2, TOMM20, TP53RK, TRA2B, TRAPPC12, TREX1, TRIM62, TRIO, TRMT1L, TUBB, TUBD1, TUT1, TYW2, U2SURP, UBE2D3, UBN2, USP53, USPL1, UTP15, UTP25, VCF1, VGLL4, VIRMA, VMP1, VPS13B, VPS50, WASHC3, WBP11, WDFY2, WDR74, WEE2, WNK4, WWOX, YWHAZ, ZBTB37, ZBTB8B, ZFAT, ZFP36L2, ZFP62, ZFP91, ZMYND19, ZNF331, ZNF410, ZNF680, ZNF682, ZNF704, ZNF799, ZP1
